Paper: PMC7131892 (part 35 of 222)
Gene lists read by software from the paper's tables and supplementary files (Rummagene). Names were converted to human gene symbols, whatever the organism studied; row order is not kept.

Column: NIHMS1554664-supplement-Sup_DataSet_5.xlsx-GO_SCZ-Unnamed_55
Caption: top of the list by performing an incremental enrichment analysis (Methods, see Supplementary Data 4–**5**)  Supplementary Data 5 Gene ontologies of brain disorder risk genes based on cMAGMA
Genes (114): AASDH, ACTR3, ANKFY1, ARL3, ARPC4, ATCAY, ATP2A1, BAP1, BCAT2, BPGM, BRK1, C5, CAD, CAMK2D, CAPN10, CDC45, CDKN1B, CELF4, CERS5, CFAP100, CGNL1, CSK, EIF3M, ENO2, EP300, EXT1, FBXO24, FBXO5, FCHSD2, FKBP1B, FOXA1, FUBP3, GABARAP, GALNT14, GJA1, GLI3, GNB2, GPLD1, H4C16, HYOU1, ID2, IFNA2, IGFBP4, ISG20, JAG1, KCNJ10, KIF19, L3MBTL1, LAMTOR5, LHPP, LRRK2, MAPRE1, MBP, MEF2C, MTERF4, MYH10, MYH7, MYO1C, MYOG, NDUFB5, NFKB2, NRXN2, NSFL1C, OPN5, P2RX3, PACSIN2, PAPOLG, PCDHAC2, PIK3C3, PMEPA1, PNISR, PPP1R1B, PPP1R9B, PRODH, PSME2, PTP4A1, PTPN6, RAB11FIP1, RAP1GAP2, RB1, RGS2, RPL27, SCYL2, SEC31A, SIL1, SLC26A7, SMARCD3, SMG7, SNCA, SNRNP200, SPAG16, SPHK1, SPPL3, SRC, SRRT, TBC1D32, TCP1, TGFB1, TGM5, TMC2, TMEM88, TNKS, TOP2B, TRPM4, TUT4, TXNRD1, USP33, USP6, VEGFA, VPS4A, WNT3A, WNT5A, ZRANB3, ZW10

Column: NIHMS1554664-supplement-Sup_DataSet_5.xlsx-GO_SCZ-Unnamed_56
Caption: top of the list by performing an incremental enrichment analysis (Methods, see Supplementary Data 4–**5**)  Supplementary Data 5 Gene ontologies of brain disorder risk genes based on cMAGMA
Genes (116): ACOT13, ACTN2, AKR1B1, ALG12, ANAPC5, ANKLE2, ARHGEF2, ARNT, ASIC1, ASPH, ATP1A3, ATP5IF1, AURKA, B4GALT5, CALR, CARD11, CCND3, CENPA, CEP55, CLU, COG8, CRB3, CRHR1, CTIF, DCPS, DLL1, DMAC1, DNAAF5, DYNC1I2, EFNA4, EGFR, EIF4E3, EPB41, ERI3, ESRP2, EYA4, FUBP3, FZD3, GART, GCAT, GCDH, GGA3, GLRX3, GOT2, GPM6A, H4C16, HAND1, ILKAP, KCNJ4, KIDINS220, KIF13B, KIF18A, KIF3A, KLF5, LDB1, LHX3, LIFR, LIN7A, LRIG2, LRP2, MAP1LC3B, MSH2, MTPAP, MTSS2, MYD88, MYH11, MYH9, MYLK4, NCF1, NDUFC2-KCTD14, NFE2L1, NOP14, NTRK2, NTRK3, OPN4, OTUD4, PCDHAC1, PDGFRL, PIK3C2B, PLXNB2, POLK, PPM1D, PROX1, PSMA7, RNF185, RNF8, RPL24, RPL5, SACK1D, SACS, SAR1B, SDK1, SGF29, SIPA1L2, SIX4, SLC17A8, SLC2A8, SORL1, SRRM1, ST8SIA2, SYT5, SYTL1, TACR3, TBX3, TFCP2L1, TGFB2, TOP1, TRIP4, TRPC1, TULP3, UAP1, UBE2R2, UBE2T, UCP3, WNT4, ZMAT2

Column: NIHMS1554664-supplement-Sup_DataSet_5.xlsx-GO_SCZ-Unnamed_57
Caption: top of the list by performing an incremental enrichment analysis (Methods, see Supplementary Data 4–**5**)  Supplementary Data 5 Gene ontologies of brain disorder risk genes based on cMAGMA
Genes (115): ACTR5, AGAP3, AGO2, AGO4, AMFR, ARHGEF2, ATP6V0D1, B3GALNT2, BAG3, BCL2, BMP7, BMPR2, CAMK2D, CCND1, CECR2, CENPW, CHSY1, CHUK, CKAP4, CREB3, DGKQ, DKK4, DNAAF2, DOCK7, EFNA4-EFNA3, EIF4G1, EIF5A2, ELF5, ENKD1, FBXW4, FGFR1, FOXO3, FZD2, GAD1, GHR, GNAS, GNB1, GPM6A, GRB2, GRIN1, HASPIN, HNRNPL, HVCN1, IFNA7, IKBKB, IL12B, ITGAM, ITPR1, KIAA0319, KIF20B, KIF4B, LAMTOR5, LUC7L2, MAEA, MAP3K8, MYH8, MYO18B, NAE1, NDUFA7, NDUFAF1, NPHP4, NPPB, NRGN, NRP1, NSFL1C, PALB2, PCDHA11, PLEK2, PLPP2, POLR1G, PON3, PPP1R8, PRMT6, PTK2B, PTPN2, PTPRE, PTPRS, QKI, RALB, RGS4, RIPK2, RPTOR, RTRAF, RYR2, SDC2, SGCG, SIRT6, SLC25A18, SLC29A1, SLC6A2, SLC7A11, SMUG1, SNX14, SOBP, SRF, ST6GALNAC3, STAR, STEAP4, SYBU, SYT14, TBC1D5, TDRD3, TGFBR2, TLX1, TMBIM6, TNNT2, TSPAN14, TTBK1, TTK, TUBGCP4, TXN2, USP49, WNT5A, XRCC5, ZNF335

Column: NIHMS1554664-supplement-Sup_DataSet_5.xlsx-GO_SCZ-Unnamed_58
Caption: top of the list by performing an incremental enrichment analysis (Methods, see Supplementary Data 4–**5**)  Supplementary Data 5 Gene ontologies of brain disorder risk genes based on cMAGMA
Genes (112): ABAT, AKAP5, ALDH1A2, ARFGEF2, ARTN, ATP6V0E1, AURKB, AXIN1, BAG4, BIRC5, BTRC, C1QBP, CACNA2D4, CBL, CCM2L, CCN1, CECR2, CIRSR, CLIC5, COBL, CORO7, CREB3L4, CRHBP, DOCK7, DTX3L, DUSP26, DYNC1LI2, DYRK1B, DZIP1, EBF3, EIF2AK3, EOGT, ERCC2, FBXL15, FCF1, FES, FGF20, FKBP9, FXR1, GABRG2, GALNT17, GEMIN6, GFM2, GPR37, GRHL2, GRIA1, GRIN2B, GSN, GSTZ1, GSX2, H3C14, HIBADH, HIRA, IFIH1, IFNA14, JTB, KIF20A, KIF22, LAT, LHX3, LRRC4C, METTL2A, MLLT10, MYH10, NCOA1, NDUFA9, OTUD1, PARD3, PATJ, PCDHA10, PCM1, PLEKHA2, PLK1, PSMD14, PTBP3, PTK6, PTPN11, PXN, RAB3GAP2, RAMP3, RASGEF1B, RBSN, RELB, RP1, RYR3, SCAMP2, SCARB2, SEPTIN4, SLC12A4, SLC26A2, SLC29A1, SNAP47, SNCA, SNRNP70, SNX6, SOX18, SOX4, SPOPL, SPRY1, SRSF6, SUPT4H1, SYNCRIP, TENT4B, THRB, TTK, UBQLN1, USP14, USP48, VAV3, XRCC3, YAP1, ZYX

Column: NIHMS1554664-supplement-Sup_DataSet_5.xlsx-GO_SCZ-Unnamed_59
Caption: top of the list by performing an incremental enrichment analysis (Methods, see Supplementary Data 4–**5**)  Supplementary Data 5 Gene ontologies of brain disorder risk genes based on cMAGMA
Genes (110): ACBD5, ACSM1, ADGRB3, AMFR, APOB, ATXN1L, ATXN7L3, BCL11A, CACNA1C, CAMK1, CASP14, CCK, CDC14A, CDC23, CDK5, CENPE, CLASRP, CLDN10, CNOT1, CNOT12, CPD, DAAM1, DAZL, DDX1, DLG2, DNAAF19, DRD2, DYNLRB1, EEF2, EGF, EGLN3, ENO3, FCRL6, FERMT1, FSHR, FXR1, GATA3, H3C15, HAND2, HS6ST3, HSPD1, IFNA13, IK, ITPR2, KAT2B, KCNMB1, KHSRP, KICS2, LSM11, MTCL2, MTHFD1, MYO1G, MYOM1, NCAPH, NCKIPSD, NDN, NEURL1, NLGN1, NME5, NOS1AP, OTOF, OTUB1, PAN2, PAX8, PCDHA12, PCDHB2, PCK1, PDIA6, PDX1, PFDN5, PIGK, PIH1D1, POGLUT1, POLR3GL, POU4F2, PPP1R1A, PTBP2, RAPGEF3, RBSN, RCC2, RCL1, ROPN1B, RPS15, RPS17, RWDD1, SCRIB, SEC13, SERPINE2, SLC13A3, SLC9A1, SMAD7, SNX14, STAT1, STK11, STMN2, SUN2, SYK, SYT2, TBC1D14, TEP1, TET1, TP73, TRIP4, TTBK1, TYK2, UBTF, UQCRC2, VPS36, VPS53, YKT6

Column: NIHMS1554664-supplement-Sup_DataSet_5.xlsx-GO_SCZ-Unnamed_60
Caption: top of the list by performing an incremental enrichment analysis (Methods, see Supplementary Data 4–**5**)  Supplementary Data 5 Gene ontologies of brain disorder risk genes based on cMAGMA
Genes (108): ABCA1, ACSF2, ANK3, APAF1, APC, ARHGEF7, ASB15, BLMH, CCBE1, CDC23, CDC37, CHEK1, CIC, CNFN, CPE, CTHRC1, CUL2, DDX43, DHX9, DMPK, DNMT3B, DRD2, DUSP5, ECPAS, EGFR, EIF6, FGF2, FOXP1, GNAI2, GPR161, GRM7, GSS, GSTM2, HACL1, HSPD1, ICAM1, IFNA17, IL15, IL1R2, KCNIP2, KCNQ4, KIF12, KIRREL3, KLC1, KLF5, LCK, MAP3K7, MAPKAP1, MCOLN2, MED1, MERTK, MIP, MRPL58, MRPS7, MUC1, MVK, NCALD, NCKAP5L, NCOA1, NDUFB10, NEURL1, NR3C1, OTUD3, PCDHB3, PCDHGA12, PDCL, PDLIM4, PHKG2, PIGM, PLCG1, POLK, PPP1CC, PPP3R1, PROX1, PSMD7, PTEN, RABL2B, RBPMS, RGS8, RIMS1, RPL22, RUVBL2, SACK1E, SERPINB6, SETD1B, SF3A2, SIX4, SLC1A7, SMARCD2, SPPL3, SPTBN1, STOX1, SYVN1, TBC1D15, TBCC, THOC5, TLX1, TOP2A, TRH, UCP2, USP18, USP4, VPS33A, VPS37B, VPS4A, VPS54, WAC, XRN2

Column: NIHMS1554664-supplement-Sup_DataSet_5.xlsx-GO_SCZ-Unnamed_61
Caption: top of the list by performing an incremental enrichment analysis (Methods, see Supplementary Data 4–**5**)  Supplementary Data 5 Gene ontologies of brain disorder risk genes based on cMAGMA
Genes (107): AADAT, ADGRL3, ADORA1, AFG3L2, AHNAK, ATP6V1A, BMP6, CDK4, CENPA, CERS2, CHAMP1, CHD1L, COPG2, CORO1A, CUL4A, DACT1, DDX1, DNAAF3, DOCK10, ECT2, ENO2, ERC1, FBXL20, FGFRL1, FRS2, FUS, GALNT10, GJB6, GRK4, HARS1, HIF1A, HNF4A, HSP90AB1, IFT172, IL1R1, IRF7, IRS2, JAK3, JPH3, KIF14, KLC3, KLC4, KLHL41, KMT2B, KREMEN2, KYAT1, LACRT, LSM6, MACF1, MAN2A2, MET, MFHAS1, MKKS, MSH2, MSX2, NAA40, NDUFA12, NFAM1, NKX3-2, NOVA2, OLFM2, OSBPL8, OTUD7A, PCDHB5, PCDHGB6, PDPN, PEAK3, PITX3, POLE2, POLM, PPP3CA, PREX1, PRKCA, PSEN1, PTGES, PTN, RAB13, RAB8B, RC3H1, RHBDD1, RNF152, ROPN1B, RPL28, RRN3, RTN4, SCLY, SDHAF4, SEPTIN12, SGCG, SLC45A3, SMARCA2, SNAP25, SNRPD2, SNTB1, STON2, STXBP5L, TAOK2, TCEA2, TEK, TRMT6, TRPV1, TTPA, UBE3A, UCHL5, UNC45A, USP31, ZRANB3

Column: NIHMS1554664-supplement-Sup_DataSet_5.xlsx-GO_SCZ-Unnamed_62
Caption: top of the list by performing an incremental enrichment analysis (Methods, see Supplementary Data 4–**5**)  Supplementary Data 5 Gene ontologies of brain disorder risk genes based on cMAGMA
Genes (104): ABTB3, ACKR3, ADIPOR1, AHCY, AIP, ALMS1, ARHGAP40, ARL3, ASIC2, ATP2B2, B2M, BRAF, BRMS1L, CCNK, CCP110, CPLX2, CPT1A, DDC, DEGS1, DLL4, DNAH1, DNAJB4, DYRK1B, EBF3, EIF1AD, FBXL19, FOXO3, FOXP1, FURIN, GBA1, GNG12, GPM6A, GRM2, HNRNPUL1, HOMER1, HSP90AA1, HSPA2, IFNA10, IFNA4, IGF2BP3, JAG2, JTB, KIF13A, LARGE2, LHX2, LLGL1, LRCH1, LRP8, MBD1, MESP1, MET, MOB4, MOCS3, MOK, MTCL1, MTHFD1, NDRG4, NLRP1, OGA, PARD6A, PCDHB6, PCDHGA5, PDCD5, PHF24, PINX1, POLK, PPEF2, PPIA, PPP1CC, PTK2B, RANBP1, RGS16, RHEB, RNF175, RNF43, SKI, SLU7, SLX1A, SMARCA2, SNRPB, SOS1, SOX6, SPPL2A, SS18, SSH2, STAT1, STX12, STX5, STXBP4, SULT1B1, SUMO1, SYT11, TBX15, TDP2, TIMM29, TJAP1, TMED2, TTLL6, TUBGCP6, USP38, VAMP2, VPS36, XPO1, ZBTB1

Column: NIHMS1554664-supplement-Sup_DataSet_5.xlsx-GO_SCZ-Unnamed_63
Caption: top of the list by performing an incremental enrichment analysis (Methods, see Supplementary Data 4–**5**)  Supplementary Data 5 Gene ontologies of brain disorder risk genes based on cMAGMA
Genes (104): AARS1, ADD1, AGO3, AKTIP, ANK2, ANK3, ARHGAP17, ARHGEF2, ATF4, ATP8B1, B2M, BBS7, BHLHA15, BMPR2, CACNA1D, CALCOCO2, CAMTA2, CANX, CCL21, CDC34, COP1, CTPS1, DAO, DOCK4, EIF3F, EPHB6, EYA1, F2RL3, FANCL, GADD45A, GINS1, GLI1, GREM1, HTR1A, IFNA2, IFT25, IFT52, INAVA, IPO11, KCNMA1, KCNN3, KIF23, KLHL22, KNSTRN, LRP5, MALL, MAPT, MED20, MMACHC, MYBBP1A, MYH14, NAA25, NCF1, NEUROD4, NOP53, NPY5R, ODAD2, P2RX3, PADI2, PARD6B, PCBP2, PCDHB7, PCDHGA7, PEF1, PHKG2, PIK3R1, PMS2, PRPF18, PYURF, RALB, RASGEF1B, RBL1, RECK, RPLP1, RPRD1A, RPS25, SDHC, SERPINA12, SERPINB6, SFTPA2, SIRT1, SLC7A6, SMAD4, SNTG2, SORBS1, SOS1, STK38, STRN, STX4, SUFU, SUGP1, SYBU, SYT4, TACR1, TBL2, TET2, TGFB1, TLR9, TMEM165, TNNI3, TRIM37, TSACC, UBASH3B, USP47

Column: NIHMS1554664-supplement-Sup_DataSet_5.xlsx-GO_SCZ-Unnamed_64
Caption: top of the list by performing an incremental enrichment analysis (Methods, see Supplementary Data 4–**5**)  Supplementary Data 5 Gene ontologies of brain disorder risk genes based on cMAGMA
Genes (101): ACAD10, ACTR5, ALB, APOA1, ATP13A2, BABAM1, BAG2, BAG4, BARHL1, CACNA2D3, CHN1, CHRNA10, CILK1, COX11, CPLANE2, DHH, DKK1, DMC1, DNM1, DOC2A, DOCK3, DPP4, DUSP10, DYNLT4, EIF2AK4, EIF4E1B, EMC6, ERRFI1, FASTKD1, GNAS, GNG5, HAMP, HIRA, HLF, HOMER1, HYOU1, IDE, IFNA1, IHH, KIF11, KIF3A, KIF3C, KL, LSM4, LSM5, MAGOHB, MAP7D1, MARVELD3, MEF2C, MIMS2, MTUS1, MUC15, NMD3, OAZ2, OST4, PCDHB15, PCDHGA6, PDIA3, PKP4, POLR1B, PPP1R13L, PRDM16, PREB, PSKH1, PTPRF, PUS7, QARS1, RAB11FIP5, RAB5A, RANBP1, RBPJ, RIT1, RNF167, SCARB2, SIRT1, SLC25A32, SLC39A4, SLC6A1, SLC7A5, SNCA, SNRPD1, SOS1, STK4, STK40, STMN2, STX17, STXBP3, TERF2, TESK1, TFAP2E, TMED3, TNPO1, TRIR, TTLL6, UBE4B, UCN, UGCG, UPP1, USP32, VDR, WNT1

Column: NIHMS1554664-supplement-Sup_DataSet_5.xlsx-GO_SCZ-Unnamed_65
Caption: top of the list by performing an incremental enrichment analysis (Methods, see Supplementary Data 4–**5**)  Supplementary Data 5 Gene ontologies of brain disorder risk genes based on cMAGMA
Genes (102): ABCB1, ADCY1, ADH5, ANAPC7, APPL2, ATP6V1G1, B2M, BRAF, C9, CALM3, CBLIF, CCSER2, CD2BP2, CDC16, CDC20, CDC25A, CDKN1A, CNOT7, CRACR2A, CRYM, CTTNBP2NL, CYLD, DHX30, DLG4, E2F3, EGFR, ELAVL2, EML2, ENG, EPO, EXOSC9, FGF8, FOLR2, GABRG2, GATAD2B, GBGT1, GDNF, GIT2, GNAI1, GRIN3B, HNRNPD, HS3ST5, ITGB1, ITPKB, JAK2, KDM2B, KIF20B, KLHL24, KRT23, MED31, MIDN, MSH6, MTF2, MYBPC3, NCS1, NDUFS6, NQO1, OSGEP, PARK7, PCDHGA8, PCNA, PDGFB, PDZK1, PHOX2B, PKD1L1, PPARD, PRKD1, PTPRD, RB1, RFNG, RGS2, RILP, RPE65, RPH3A, RPL37A, RRAGC, SALL4, SEC24D, SERP2, SKI, SLC39A14, SMARCD3, SMCHD1, SMO, SOX10, SPDYA, SUCLG2, SYT6, TACC1, TBCD, TCP1, TEP1, TFPT, TGFB1, TNFAIP3, TPPP, TUFM, USP19, USP6, VPS33A, XBP1, ZNF513

Column: NIHMS1554664-supplement-Sup_DataSet_5.xlsx-GO_SCZ-Unnamed_66
Caption: top of the list by performing an incremental enrichment analysis (Methods, see Supplementary Data 4–**5**)  Supplementary Data 5 Gene ontologies of brain disorder risk genes based on cMAGMA
Genes (103): ABAT, AGO1, AGO2, ALDH5A1, ALKBH4, AP1G1, APAF1, ARG1, ASTN2, ATP13A2, ATP6V0B, AVPR1A, BAIAP2, BDNF, BMP7, CACNG6, CALM3, CARNS1, CCNT2, CDK5, CENPE, CENPT, CGN, CHRD, CHRNB4, CLIP1, COBL, CREB3L1, DDX17, DIS3L2, DISP2, DNAI2, DUSP10, DUSP11, EARS2, EFNB3, EIF3K, ELL3, EMC4, ENDOG, ERAL1, EREG, FARSB, FGF8, FLOT2, FOXRED2, GALNT4, GPD1, GRPEL2, HABP4, IFNA7, IGHMBP2, KAT2B, KIF16B, KIF3C, KIF5B, KRT37, LRP8, MAN1A2, MKKS, MUC17, MYH14, MYH15, NDUFB9, NDUFS7, NKX3-2, NTRK3, NUPR2, OPRD1, PCDHGA10, PEX12, PLAA, POLN, PRMT5, PSMC5, ROBO1, RPL12, SESN2, SETX, SF3B5, SKIC8, SLC12A7, SMC3, SMG5, SRF, ST8SIA6, STAG1, STAM, TBX3, TCN1, TENT2, TESK1, TGFBR2, TNFSF4, TSNAX, UBE2Z, USP42, VAV3, VCPIP1, VIPAS39, VPS37B, VTI1A, XBP1

Column: NIHMS1554664-supplement-Sup_DataSet_5.xlsx-GO_SCZ-Unnamed_67
Caption: top of the list by performing an incremental enrichment analysis (Methods, see Supplementary Data 4–**5**)  Supplementary Data 5 Gene ontologies of brain disorder risk genes based on cMAGMA
Genes (103): ACD, ADCY1, ADCY7, AFMID, ANXA2, AQP2, ARG1, ARHGAP18, ARHGEF11, ARL2, ARL6IP1, ATP5IF1, BAG5, BCKDK, BIRC5, BMP7, CALM2, CAMK2D, CCM2L, CD34, CFAP46, DCLK3, DDIT4, DDX18, DHX40, DIAPH1, DLGAP3, DLL3, DLL4, DNAJB1, EIF3C, EIF3F, FANCD2, FCGR1A, FGF12, FIGNL1, FZD8, GAS2L1, GLI1, GRHL2, HAMP, HAND1, HCN1, HEY2, IFNA14, IMMP1L, KALRN, KIAA0319, KIF14, KIF21A, KRT32, LSM3, MAP2K6, MARK1, MUC3A, MUTYH, MYBBP1A, NAB2, NAE1, NBAS, NCK1, NEURL1, ORAI2, OTOR, PANK1, PC, PCDHGA11, PEX7, PHACTR4, PIK3R3, POC1B-GALNT4, PRMT7, PSMA2, RAB10, RAB13, RAB3GAP2, RAB43, RACGAP1, RANGAP1, RBX1, RMC1, RPS11, RRP36, RTN4, SDS, SGSM2, SLC5A3, SOX6, SPCS1, STK11, SUFU, TCF20, TDRD1, TGFBRAP1, TLCD3B, TMED10, TRIM32, TUBG1, UBE2D3, ULK3, VPS33A, WASL, WNT1

Column: NIHMS1554664-supplement-Sup_DataSet_5.xlsx-GO_SCZ-Unnamed_68
Caption: top of the list by performing an incremental enrichment analysis (Methods, see Supplementary Data 4–**5**)  Supplementary Data 5 Gene ontologies of brain disorder risk genes based on cMAGMA
Genes (101): AGXT2, ARHGEF2, ATP6V1D, B3GNT2, BCAS3, BMP2, C1QBP, CACNG2, CAMKK2, CCT6B, CEP44, CNIH2, CNR1, COL1A1, CRB1, CRK, CUX2, DGKZ, DHCR24, DKK1, DRD1, DUSP11, DYNLL1, EGLN1, EIF4ENIF1, ELF1, EP300, EPS15, ERCC5, FAH, FOXO3, FSCN3, FZD2, GSK3A, GUCY2D, IFNA13, INVS, JAG1, KIF1A, KIF2B, KIF3B, KLHL2, LRRK2, MAFB, MCOLN2, MDM2, METTL14, MOB4, MYO10, NDUFC2, NFIA, NIP7, NLGN1, NPHP1, NR3C1, ODAPH, PCDHGB2, PIGF, PLCL1, PPME1, PPP1CB, PPP1R15B, PRKACB, PRKCD, PRPF8, PTPA, RAB11FIP3, RHOB, RHOQ, RPL13A, RPP40, RRAGC, RSPH9, SELENOS, SH3GL3, SHMT1, SIRT1, SIX1, SQSTM1, STAT3, STING1, STIP1, TBC1D4, TBC1D5, TBX15, TDRD3, TERF2, TGFBR1, TLR6, TPCN2, TRH, TRIM9, TRPC4, TRPV4, TTC8, TTLL11, UBE2I, VPS11, VPS37B, VTI1A, ZCCHC17

Column: NIHMS1554664-supplement-Sup_DataSet_5.xlsx-GO_SCZ-Unnamed_69
Caption: top of the list by performing an incremental enrichment analysis (Methods, see Supplementary Data 4–**5**)  Supplementary Data 5 Gene ontologies of brain disorder risk genes based on cMAGMA
Genes (99): AFDN, ALOX12, AMFR, APCS, APLNR, ASTN1, ATG16L1, ATP5F1A, BASP1, CACNB2, CALR, CAMKV, CAV2, CCDC63, CDKN2D, CERS3, CHMP4B, CLTB, CNOT1, CTDSPL, DDX23, DHX9, DOCK1, DOCK2, EGFR, EGLN1, EHD1, EHHADH, EIF3CL, ENDOG, EPHA1, ERBB2, FGF6, FOXP1, GEM, GPR161, IDE, IFNA17, IGSF21, ILDR1, IRS1, JAK1, KHDC4, KIF16B, KIF18A, KIF2C, KLF2, LGMN, LIMK1, LLGL1, LRRC8E, MACROH2A2, MAP1LC3B, MAP2K6, MTHFS, MUC7, NFASC, NOD2, NT5C1A, OSBPL11, PACRG, PARD6A, PCDHGB4, PDE6B, PIK3R4, PLEKHG2, POLR3F, PRKN, PRMT5, PRPF19, PSMC6, PYCR3, RASA4B, REEP2, REST, RFX4, RIGI, RIMKLA, RPL21, SALL1, SERBP1, SMTNL1, SNX27, SPACA1, SPP1, SSTR2, STRN, STX17, STX5, SUPT6H, SUPT7L, TBCA, TGFB2, TMEM59, TNIK, TNR, TRIM6, TUB, YOD1

Column: NIHMS1554664-supplement-Sup_DataSet_5.xlsx-GO_SCZ-Unnamed_70
Caption: top of the list by performing an incremental enrichment analysis (Methods, see Supplementary Data 4–**5**)  Supplementary Data 5 Gene ontologies of brain disorder risk genes based on cMAGMA
Genes (99): ABRAXAS2, ADGRB1, AHCYL1, ALDH1A2, APEX1, APTX, ARHGEF19, ATG7, ATP6V0D1, BSN, CAV1, CEP162, CEP192, CHRNA10, CNN3, CPEB1, CUL5, DAB2, DALRD3, DDX24, DDX25, DNAJB1, DNAJB7, DNHD1, DOCK8, ECE1, EIF2S1, EXOC1, FGFR1OP2, FOXN1, FOXO3, GAD2, GAL3ST2, GATA3, GATA4, GNAT2, GOT1, HGD, IFNA4, JUNB, KCNH1, KCNIP3, KIF20A, KIF3A, KLF9, LMTK2, LRRC8C, LRRK2, LSM1, MAD2L1BP, MAP7, MARCHF1, MED1, MSH2, MUCL1, MYH15, NBN, NCOA1, NDRG4, NME8, NOG, NR4A2, OPRD1, PCDHGB7, PIWIL1, PLCB3, POLR2E, PPP2R2A, PRDM14, PSMA3, PTAFR, PTPRG, RAB39A, RNF141, RPL5, RPS3A, RPS6KA1, RPTOR, RRM1, SARS2, SDHAF4, SLC38A2, SMC6, SOS1, SOX6, SRF, SRSF5, SYTL2, SYTL3, TAF12, TRPV4, TUT4, UBQLN1, USP18, USP53, WDPCP, ZDHHC13, ZEB2, ZFYVE27

Column: NIHMS1554664-supplement-Sup_DataSet_5.xlsx-GO_SCZ-Unnamed_71
Caption: top of the list by performing an incremental enrichment analysis (Methods, see Supplementary Data 4–**5**)  Supplementary Data 5 Gene ontologies of brain disorder risk genes based on cMAGMA
Genes (96): ABCA1, ACTG1, ADRA1A, AGO3, APEX1, ATP5MC3, AURKA, BCAS4, BOC, CADM1, CATSPER2, CCDC66, CCT7, CD46, CDC25C, CDC73, CDK5, CHRNB4, CKM, CRHBP, CSF1, DDB2, DHX32, DIAPH1, DNASE2B, EIF6, ENKUR, ENTR1, ESRP2, EXPH5, FOXA1, FRK, FZD5, GAK, GLI1, GRIA1, GRIN3B, GXYLT2, HAND1, HSPA8, IL5RA, KANK1, KCNC4, KCNK3, LMNA, LRRC8D, LSM14A, MCFD2, MTDH, MYO10, NCEH1, NEK3, NES, NLGN1, NOTCH1, NRGN, NUP85, OGG1, ORC1, P2RX4, P2RY1, PCCB, PCDHGB1, PCSK5, PFAS, PHKG1, PNLDC1, PRKAB1, PSMB5, PSMD3, PTF1A, RAB20, RAB5A, RAD23B, RAP1GAP2, RASGRP1, RBCK1, REV1, RGCC, RGS5, SAMD8, SART1, SMAD6, SMARCB1, SOCS2, STAT1, STK11, SZT2, TGFB3, TGFBR1, TRPS1, TTPA, UBE4A, USP7, WDR45B, ZMYND8

Column: NIHMS1554664-supplement-Sup_DataSet_5.xlsx-GO_SCZ-Unnamed_72
Caption: top of the list by performing an incremental enrichment analysis (Methods, see Supplementary Data 4–**5**)  Supplementary Data 5 Gene ontologies of brain disorder risk genes based on cMAGMA
Genes (94): AGO4, AGXT, APH1A, ASF1A, ATP10B, ATP5PF, ATP6V1C2, AXIN1, CACNA1C, CACNB2, CACNG2, CACYBP, CALR, CCL19, CCL21, CDK5, CECR2, CEP70, CHD7, CHRAC1, DCDC2, DCPS, DGCR8, DIPK2A, DNMT3A, DNMT3B, DUSP1, DYNC1LI2, EEF1G, EGFR, ENG, EPO, EXTL2, FARSA, FBXO5, FES, FMNL1, GEMIN4, GHSR, GNA11, GRIP1, HMGA2, HSPA2, HYAL1, IRF3, KCTD10, KIF5A, LACRT, MARCHF1, MFHAS1, MYH7, MYOG, NECAP2, NEUROD2, NFKBIA, NR3C1, NUMB, OAZ1, OTX1, PARD3, PCDHGA3, PES1, PFKFB3, PKP4, POLR1E, PRKN, PRPF6, PSMD11, PTGES3, RAB11FIP5, RAP1A, RAPGEF4, RASA4B, RIGI, RPL23, RPL7, SLC8A2, SMARCAL1, SON, SREBF2, ST3GAL2, STRA6, STXBP4, SYT16, TBC1D14, TGFB1, TIMM10, TOR1B, TRPC4AP, TTK, UBXN7, VEGFB, WT1, ZFYVE19

Column: NIHMS1554664-supplement-Sup_DataSet_5.xlsx-GO_SCZ-Unnamed_73
Caption: top of the list by performing an incremental enrichment analysis (Methods, see Supplementary Data 4–**5**)  Supplementary Data 5 Gene ontologies of brain disorder risk genes based on cMAGMA
Genes (92): ACADL, ANKZF1, APC2, ARHGEF2, ASTN2, B4GALT3, BCL11A, BIN1, BMPR2, CAV2, CD40, CEBPZ, CHD1L, CKAP2, CKS1B, CNOT12, COPG1, CPLX4, CYP27B1, DNAJB8, DRD2, DYNLL1, EIF2AK3, EIF2AK4, EIF4E, ESR1, F3, FBXL2, FGD2, FGF8, GHSR, GMEB2, GRIK2, HAS2, HBEGF, HBZ, HES1, HSP90B1, IL4I1, INHBA, IQSEC1, KAT2A, KCNMB3, KIF20A, KYAT3, LAMB2, LIN7C, LOXHD1, LRTM2, LSM10, MASTL, MCM4, MCU, MDM2, MTSS2, MUC13, MYL6, MYO1E, NEK6, NUMA1, P2RX4, PCDHA3, PIK3CA, PLEKHA1, PNPT1, PRPF19, PSKH1, RAB11B, RAB11FIP1, RALB, RIMS3, RNF24, RNF8, ROBO2, RP1L1, SALL1, SCUBE3, SGSM2, SHISA6, SLC26A9, SMARCB1, SNU13, SOX5, SRPK2, STOX1, TDG, TOR1A, TPM1, TRAF2, TUBGCP6, UBA7, UNC13D

Column: NIHMS1554664-supplement-Sup_DataSet_5.xlsx-GO_SCZ-Unnamed_74
Caption: top of the list by performing an incremental enrichment analysis (Methods, see Supplementary Data 4–**5**)  Supplementary Data 5 Gene ontologies of brain disorder risk genes based on cMAGMA
Genes (91): ACSM2A, AMTN, ARHGEF11, ATP5MJ, ATP6V0A2, BACH2, BCAT2, BHLHE41, BMP7, C1QL1, CACNB3, CALR, CCDC88A, CCL21, CD3G, CDC20, CFAP61, CFAP73, CLK4, COPB2, DAGLA, DCTN3, DHX9, DNAH3, DNAI1, DYNC1I1, EGFR, EPHA5, EPHX2, ESAM, EVI5L, FGF8, FXR2, GBF1, GDNF, GLS, HNRNPC, HPCA, HUS1, INSR, JUNB, KCNIP3, KIF20B, KLF1, KNSTRN, KRT18, LAMTOR1, LMNA, MAP3K11, MAPK1, MSH2, MYOCD, NEIL1, NEURL1, NR1H2, NRGN, NUP50, PAPSS1, PAX3, PCDHGA9, PDCL, POLR2F, PPP4C, PRKN, PTK2B, QKI, RAB5A, RARG, RBP4, RPE65, RPGRIP1L, RPS13, SAV1, SEPTIN2, SFPQ, SLC12A7, SLC22A12, SLC25A22, SLX1A, SMURF2, SNRPE, SPCS2, SPRED1, ST6GALNAC6, STT3B, STX3, TBC1D32, TIRAP, TRIB3, XXYLT1, YWHAZ

Column: NIHMS1554664-supplement-Sup_DataSet_5.xlsx-GO_SCZ-Unnamed_75
Caption: top of the list by performing an incremental enrichment analysis (Methods, see Supplementary Data 4–**5**)  Supplementary Data 5 Gene ontologies of brain disorder risk genes based on cMAGMA
Genes (92): ABI3, ADCY4, AGAP3, ANKRD17, ATF1, ATG3, BCAS3, BCCIP, BDNF, CACYBP, CHP1, CHRNA2, CHRNB4, CREBRF, DDX17, DERL1, DKK1, DLG5, DLX5, DYNC1I1, EVL, FKBP1B, FZD3, GALNTL6, GCDH, GREB1L, ITK, KCNJ10, KLC4, LPAR1, LPIN2, MAML1, MAPT, MED21, METTL21C, MPL, MPP7, MTCL1, MTUS1, MYO3A, NACA, NCOA5, NEUROD2, NLGN1, NMT1, NOCT, NRXN1, NT5C3A, NTRK2, NUP98, ORC3, PCDHGB3, PECR, PGAP3, PHKG2, PIF1, POLG, PPARG, PPP1R1C, PRKAR2A, PRKCB, PRKCE, PRKN, PRPF39, PRRT2, PTGFR, PTPRM, RBP5, RC3H1, RPA1, RTCB, SERPINE2, SLC26A3, SLC3A2, SNF8, SPPL2C, SRF, STAT1, SUPT16H, SYTL1, TBC1D2, TEX14, TFAP2E, TRIB3, UQCRB, USP14, USP46, VCP, VDR, VIPAS39, VPS11, ZNF451

Column: NIHMS1554664-supplement-Sup_DataSet_5.xlsx-GO_SCZ-Unnamed_76
Caption: top of the list by performing an incremental enrichment analysis (Methods, see Supplementary Data 4–**5**)  Supplementary Data 5 Gene ontologies of brain disorder risk genes based on cMAGMA
Genes (92): ABTB2, AKAP6, ANK3, AP2M1, ARHGAP18, ARHGEF2, ASIC3, ATP2B2, B3GALT2, B4GAT1, BIRC2, CABP4, CASP5, CBLB, CDC45, CDK5R1, CDKN1A, CNN3, COX6A2, CPAP, CPN1, DCP1B, DLD, DNAJB13, DNAJB5, EMX1, EYA1, FBXL4, FCGR1A, FICD, GPS2, H2AZ2, HIBADH, HLF, HSP90AB1, IL5, JAG1, JAK2, KIF2C, KLF10, KMT2A, KYNU, LETM1, LGR4, LIPT1, LMTK2, LRSAM1, MAGOH, NCAPH, NCBP1, NQO1, NRXN1, NWD1, OTX1, PCDHGA4, PCK1, PCNA, PDCD6IP, PDGFB, PERP, PGAM1, PIK3R4, PLK1, POLG, PPP1R9B, PROX1, PRPF40B, PSMD7, RAB4A, RBBP8, REM2, RPL36, RTCB, RXFP2, SDCBP2, SDSL, SGO1, SLC17A8, SMAD4, SMC3, SPRY2, SSPN, STARD9, SYT14, TARS3, TUBB2A, VAV3, VCP, VEGFA, VPS26B, ZDHHC17, ZNF804A

Column: NIHMS1554664-supplement-Sup_DataSet_5.xlsx-GO_SCZ-Unnamed_77
Caption: top of the list by performing an incremental enrichment analysis (Methods, see Supplementary Data 4–**5**)  Supplementary Data 5 Gene ontologies of brain disorder risk genes based on cMAGMA
Genes (91): AP2A1, ARFGAP2, ASCL1, ATP5F1D, ATP8A1, AXIN1, B3GNT4, BPGM, CBX5, CCDC88A, CCN1, CDC16, CKB, CLU, CREB1, DAPK3, DENND5B, DNAI3, DNLZ, FGF1, FZD5, FZD7, GARS1, GIPC1, HBEGF, HOXB7, HSF4, IARS1, IMPDH2, IRAK2, KIF18A, KIF23, KLF5, LAMTOR1, MAGI1, MAGOHB, MAX, MMAB, MPP2, MYBPC3, MYO1C, MYO1E, NBAS, NDUFS2, NEUROD2, NRXN1, ODAD3, PARP1, PCYOX1, PHOX2B, POLR2D, PPAT, PPIL1, PRKD2, PSMD9, PTBP2, PTGER2, PTPRO, RANBP1, RBM15, RGS2, RPGRIP1, RPL27, SCN5A, SF3B3, SGPP2, SHCBP1, SLC26A11, SLC26A6, SLC8A2, SNAP47, SNX27, SPINK5, SRF, STAC2, STK16, TAB1, TFAP2A, TGS1, TMEM14B, TMEM163, TMUB1, TOE1, TPP1, TRIM23, TRMU, UBE2S, VAMP5, VTI1A, ZIC1, ZNHIT1

Column: NIHMS1554664-supplement-Sup_DataSet_5.xlsx-GO_SCZ-Unnamed_78
Caption: top of the list by performing an incremental enrichment analysis (Methods, see Supplementary Data 4–**5**)  Supplementary Data 5 Gene ontologies of brain disorder risk genes based on cMAGMA
Genes (91): ACSL5, ACVR2A, AIMP2, AP1G1, ARFGEF2, ARHGAP32, ARL2BP, ARRDC3, ATP2A2, ATP5MC1, B3GNT5, BAG5, BAIAP2L2, BCL10, BOLL, CACNA1A, CCNB1, CCT6B, CEBPZ, CLYBL, CNPPD1, COPS7A, CPLX1, CREB1, CSAD, DDB2, DDIT4, DDX17, EEF2K, EI24, ENTR1, EPB41, EZH2, EZR, F2, FBXO31, FOSB, FRMD4A, GET4, GJA1, GSN, HAUS2, HMGCR, HSP90B1, KHDRBS2, KIF21B, KIF26B, KLF7, KLHL2, LIAS, LMO4, MAP1S, MYH9, MYO7A, NODAL, PCDHB1, PDGFRB, PPIG, PPM1L, PPP1CA, PRIM2, PRKN, PRPF40A, PTPN14, RAD51C, RASSF9, RGS18, RNASEL, RNF7, RYR1, SAMD15, SCAF11, SCP2, SEPTIN1, SHISA9, SIX3, SLC17A8, SLC25A18, SLC8A2, SMC6, SOX6, SYT2, TAMM41, TBC1D10A, TGFB1, TOGARAM1, UNC13B, WAC, WDR19, WNT3A, ZBTB1

Column: NIHMS1554664-supplement-Sup_DataSet_5.xlsx-GO_SCZ-Unnamed_79
Caption: top of the list by performing an incremental enrichment analysis (Methods, see Supplementary Data 4–**5**)  Supplementary Data 5 Gene ontologies of brain disorder risk genes based on cMAGMA
Genes (87): ADGRB3, ALKBH1, ATG7, ATP6V1F, CACNG8, CATSPER1, CBLB, CCDC66, CCT2, CD3D, CHCHD6, CNNM1, CNR1, CRB2, CTCF, DCLK2, DHX9, DMC1, DOCK1, ENTPD6, EP300, ERCC5, FBXO11, FEZ1, FMC1-LUC7L2, FOXO3, GCNT4, GLI1, GMPPA, GUCY2D, HAND1, HDC, HERPUD2, HIP1, HMBOX1, HSPA4, IFT74, INPP5B, KDM4C, KIF15, KIF17, KIT, LARP1, LATS1, LEF1, LRRK2, MACROH2A1, MARVELD2, MCOLN2, MECR, MEF2D, MEGF8, MICALL1, NKX2-2, OR2A4, PARP1, PCYT1A, PLOD3, PPP1R3B, PRC1, PRKAR1A, PRKCD, PRKD1, PRR12, PTEN, PTPDC1, PTPRK, QKI, RAB8B, RABGEF1, RAP2A, RNF40, SLC1A2, SLC25A21, SLIT2, SREBF2, SRGN, STUB1, SYT9, TARBP2, TBCK, TEKT2, TMX1, TUBGCP4, TUT4, USP5, ZAP70

Column: NIHMS1554664-supplement-Sup_DataSet_5.xlsx-GO_SCZ-Unnamed_80
Caption: top of the list by performing an incremental enrichment analysis (Methods, see Supplementary Data 4–**5**)  Supplementary Data 5 Gene ontologies of brain disorder risk genes based on cMAGMA
Genes (87): ABAT, ADGRB3, ASPA, ATF4, ATP6V1E1, B2M, BCL11A, BCL2, BRAF, C1QTNF1, C4BPA, CANX, CCR7, CHRNA7, CNN3, CNOT11, COL2A1, CSK, CTH, CWC22, CXADR, DENR, DICER1, DNAJA4, DNAL4, EFEMP1, EFNA5, EGF, EIF2AK3, GRIA1, IL6, IST1, ITPK1, KCNIP2, KIF6, KLHL24, LAMB2, LMBRD1, MACROH2A2, MUC20, MYL2, NCAPG, NDUFS4, PAN2, PARD3, PI4KA, PIGX, PIP4P2, PRIM2, PRP4K, PTGS1, PTPRR, RABGAP1L, RASIP1, RGS8, RHOB, RLBP1, RP1L1, RYR1, RYR2, SATB2, SBF1, SCUBE1, SETX, SFRP2, SMAD3, SNAP25, SNX3, SPATA17, TERF1, TFAP2E, TLR9, TMCO1, TNN, TRIM54, TRIP4, TRPV4, TSNARE1, TTLL3, TUBG1, UBA2, UBE2I, USP6NL, VPS26B, WIPF3, WNT5A, WWP2

Column: NIHMS1554664-supplement-Sup_DataSet_5.xlsx-GO_SCZ-Unnamed_81
Caption: top of the list by performing an incremental enrichment analysis (Methods, see Supplementary Data 4–**5**)  Supplementary Data 5 Gene ontologies of brain disorder risk genes based on cMAGMA
Genes (86): AKTIP, ANAPC15, ANXA2, AP1G1, ARHGAP20, ARL3, ARPC3, ASAP1, ASCL1, ATG10, AZU1, B3GNT8, BLMH, C4BPB, CALM1, CAMKV, CASP9, CASQ1, CFL1, CRABP2, DIAPH1, DIO3, DNTT, DOC2A, DYRK2, EDNRB, FOXP2, FXR1, GRPEL2, HAO2, HIPK1, HMBOX1, HSPA6, IGF2BP1, IK, IL1RN, INHBA, JAM2, KIF14, KIF27, KLF2, LIN7C, MAPK14, MET, MYH9, NFKBIB, NOTCH1, NR4A3, NRG3, ORAI3, PCDHB8, PDGFB, PRORP, PROX1, PTK2B, PTPN2, PTPRD, PTPRQ, RHBDD1, RNASEL, RNF112, RYR3, SELENOS, SENP6, SETD1A, SFTPB, SGMS2, SIX4, SKI, SLC25A10, STK16, SYT12, TATDN1, TCP1, THOC7, TICRR, TMEM141, TTLL13, UNC45A, USP31, VMA12, VPS37A, WDR48, WHRN, ZFYVE9, ZNF106

Column: NIHMS1554664-supplement-Sup_DataSet_5.xlsx-GO_SCZ-Unnamed_82
Caption: top of the list by performing an incremental enrichment analysis (Methods, see Supplementary Data 4–**5**)  Supplementary Data 5 Gene ontologies of brain disorder risk genes based on cMAGMA
Genes (84): ACTR8, ADCY1, AKT2, APPL1, CALM2, CAMSAP2, CCK, CDKN1B, CHUK, CLDN17, CREB1, DNAAF4, EFL1, ELOVL7, EPHA4, ESRRB, FANCL, FEZ1, GALNT11, GNAI1, GRIN1, HIF1A, HOXA5, IGFBP5, IL36RN, KIF20B, KIF7, KLHDC8B, KMO, LRRC4, MAGOH, MAPT, MLXIP, MRPL44, MTCH1, NMNAT2, NOP56, NUBP2, OTUB1, OXSR1, PCDHB10, PDIA3, POLE3, POPDC1, PPARG, PPP2R5E, PPWD1, PREB, PSMC6, PTGES3L-AARSD1, PTK2B, PTPN2, PTPRN2, RCHY1, RELB, RNF40, ROR2, RPS15A, RYR3, SAV1, SFRP2, SGSM3, SLC39A5, SMARCB1, SOX4, SPTBN2, SRRM4, STK36, STN1, STX2, SYT5, TAF1L, TBCD, TERF1, TEX14, THNSL2, TNNC1, TOPORS, TRAPPC8, TTLL3, UQCRQ, VPS4A, VTI1A, WNT9B

Column: NIHMS1554664-supplement-Sup_DataSet_5.xlsx-GO_SCZ-Unnamed_83
Caption: top of the list by performing an incremental enrichment analysis (Methods, see Supplementary Data 4–**5**)  Supplementary Data 5 Gene ontologies of brain disorder risk genes based on cMAGMA
Genes (84): AADAT, ABCB6, ACADM, ANG, ATP6V1D, AXIN2, BCL11A, C2CD5, CABIN1, CACNB4, CALR, CBX1, CD1E, CDK5RAP1, CEBPA, CENPE, CEP162, CFAP206, CHRNA10, CLDN8, CLK2, COBL, CSF2RB, DPM3, DUT, EFHC1, FBXO5, FOXP1, FOXP2, GADL1, GIT2, GRK2, GRM7, IFT81, IGF2BP1, IHH, KLF4, KLF7, MAP3K7, MAPK8IP1, MPP7, MTHFD1, MYO1A, MYO5B, NDUFB6, NEURL1B, NRP2, PCDHB14, PCSK2, PFDN2, PHKG1, PIGO, PIK3R1, POLR2K, POU4F1, PPP1CC, PPP1R13L, PRKCD, PTPRE, RABGAP1L, RD3, RDH10, RETREG1, RNASEH2B, RPS3, SEZ6L2, SGIP1, SIX3, SOD1, SRF, STAC, STX19, SUMO1, SYT9, TAF4, TARBP2, TGFB1, TIAM1, TKT, TXNL4B, UBASH3B, UBR5, USP4, ZFYVE28
